Source: Rummagene, which extracts columns of genes from supplementary tables. Genes are given as human symbols even where the study used another organism, and not in the table's order.

Genes (9): CAMK2A, DCT, GAPDH, MC1R, OCA2, PMEL, TYR, TYRP1, WNT16
Column: mmc1.docx-0-Gene_Name

Paper: PMC12142325
